Paper: PMC5659737
Gene lists read by software from the paper's tables and supplementary files (Rummagene). Names were converted to human gene symbols, whatever the organism studied; row order is not kept.

Column: v1.xml-Table_1-Marker
Genes (7): CYP11B2, DACH1, LGR5, NCAM1, NEFM, NPNT, VPREB3
